Paper: PMC12205944
Source: Rummagene, which extracts columns of genes from supplementary tables. Genes are given as human symbols even where the study used another organism, and not in the table's order.

Column: skaf085.nxml-Table_2-Nearest_gene_to_the_top_SNP
Genes (5): CDH10, DSCAML1, SCN11A, SIDT2, SPON1
